Paper: PMC3042773
Gene lists read by software from the paper's tables and supplementary files (Rummagene). Names were converted to human gene symbols, whatever the organism studied; row order is not kept.

Column: v1.xml-Table_I-Synonyms
Genes (10): TLR4 IL6 IL20 HFE IL7R IL1A IFIT2 IL24 CXCL2 CXCL3
